Paper: PMC10325920
Gene lists read by software from the paper's tables and supplementary files (Rummagene). Names were converted to human gene symbols, whatever the organism studied; row order is not kept.

Column: gkad436_supplemental_file.pdf-0-Table_S1
Caption: compared EPCOT with the average signal experiment by using Avocado’s evaluation metrics (34) (see **Supplementary Table S1**)  Click here for additional data file
Genes (25): ELK1 EGR1 MAZ RFX1 CREB1 TCF7L2 ESRRA ATF2 CREM JUND FOXA1 TCF12 TCF3 NR2F2 FOXK2 BHLHE40 NFIC RFX5 TF ELF1 ATF7 NR2C2 NR2F1 CEBPG CEBPB
